Source: Rummagene, which extracts columns of genes from supplementary tables. Genes are given as human symbols even where the study used another organism, and not in the table's order.

Genes (9): PER2, BMAL1, NR1D1, CPT1A, HMGCS2, CRY2, PER1, GAPDH, CCND1
Column: media-2.xlsx-Sheet1-Human_Gene
Caption: reaction, as previously described (Apte et al. 2009). The primers utilized are shown in **Table S2**

Genes (5): CLOCK, FAH, BMAL1, NR1D1, PCNA
Column: media-1.xlsx-Sheet1-Immunohistochemistry
Caption: thick were used for immunohistochemical analysis of FAH, PCNA, Ki67, NR1D1, CLOCK, and BMAL1 (**Table S1**)

Paper: PMC9915685
